Paper: PMC4523937
Gene lists read by software from the paper's tables and supplementary files (Rummagene). Names were converted to human gene symbols, whatever the organism studied; row order is not kept.

Column: srep12789-s1.doc-1-Gene_Symbol
Caption: Supplementary Information
Genes (6): ATF7, FOXC2, HOXC4, MATN4, NKX2-2, TLE3

Column: srep12789.nxml--Gene_name
Caption: from different individual ranks were validated using a known CRC methylated gene set (see **Table 2**)  Known methylated genes manually collected from literatureVIMPCDH10SFRP1ADAMTS1SLIT2CDH4SFRP2HS3ST2CHFRSSTCDH13MYOD1TMEFF2
Genes (13): ADAMTS1, CDH13, CDH4, CHFR, HS3ST2, MYOD1, PCDH10, SFRP1, SFRP2, SLIT2, SST, TMEFF2, VIM
